Gene lists read by software from the paper's tables and supplementary files (Rummagene). Names were converted to human gene symbols, whatever the organism studied; row order is not kept.

Genes (10): ABCG2, ALOX15, CA12, MIF, PDE5A, PIP4K2C, PTGS1, TGFBR1, TOP2A, VCAM1
Column: IENZ_35_1780228.nxml--Common_name
Caption: performing the analysis on the lead nitroxoline and compound 40. In Tables 5 and **6**  Protein target prediction for compound 40PTGS1TGFBR1MIFCA12PDE5AABCG2ALOX15PIP4K2CTOP2AVCAM1

Paper: PMC7470072
